Source: Rummagene, which extracts columns of genes from supplementary tables. Genes are given as human symbols even where the study used another organism, and not in the table's order.

Genes (7): HLA-B HLA-C HLA-DPA1 HLA-DPB1 HLA-DQA1 HLA-DQB1 HLA-DRB1
Column: JCMM-25-10376-s004.docx-0-HLA-A
Caption: B, C, DRB1, DRB3/4/5, DQA1, DQB1, DPA1, and DPB1 with two field resolution (Table **S1**)  Table S1‐S3  Click here for additional data file

Paper: PMC8581324
